Paper: PMC9942974
Source: Rummagene, which extracts columns of genes from supplementary tables. Genes are given as human symbols even where the study used another organism, and not in the table's order.

Column: pgen.1010556.s002.txt--Gene
Caption: respectively. Altogether, 157 X-genes exhibited escape in at least one tissue in our dataset (**S1 Table**)  X-linked genes (N = 157) exhibiting escape in at least one of the three studied tissues (LCLs, adipose, skin) in our dataset.The table lists the gene’s EscScore in each tissue, computed as the median EscScore across ≥3 samples. Column 2 indicates whether the escape status of the gene was either known (previously reported) or is a novel call.(TXT)  Click here for additional data file
Genes (131): TXLNG, GPR173, CETN2, PIR, FUNDC1, ATP6AP2, ZNF674, IL3RA, UBL4A, L1CAM, SRPX, GEMIN8, TASL, PCSK1N, ALG13, SMC1A, GYG2, DIPK2B, UBE2A, PCDH19, ARSD, SLC25A14, PIN4, EDA, PLXNA3, RBBP7, UTP14A, STS, BRWD3, MSL3, GAB3, KDM6A, UXT, GPR174, RPGR, AMMECR1, ARHGAP6, PNPLA4, SHROOM2, MID1, PGRMC1, RENBP, RP2, ZRSR2, NLGN4X, IQSEC2, PLP1, KDM5C, INTS6L, ABCD1, STAG2, SYN1, CCDC22, CHRDL1, OPHN1, BCLAF3, TRAPPC2, EIF2S3, TCEANC, PDZD4, CA5B, C1GALT1C1, DOCK11, DMD, ASMTL, MPP1, RPS4X, PPP2R3B, MXRA5, PDHA1, TIMP1, SEPTIN6, SPIN3, IL13RA1, FGD1, ZBED1, TSC22D3, WDR45, KANTR, PRKX, GPM6B, XG, EIF1AX, HDX, USP11, DNASE1L1, TMEM47, DDX3X, PLCXD1, SLITRK2, RNF113A, MORC4, CHM, MID1IP1, GTPBP6, RAB39B, SMIM10L2A, ATG4A, DIAPH2, AKAP17A, APOO, PDK3, HEPH, CYBB, CD99, PUDP, DHRSX, ZMYM3, UBA1, CFP, CXorf38, G6PD, FAM3A, NSDHL, CASK, TRMT2B, TAF1, TBL1X, ZFX, SAT1, SYAP1, CLIC2, BTK, GPR143, HDAC8, POLA1, SASH3, P2RY8, SLC25A6, CD99L2, RAP2C

Column: pgen.1010556.s003.txt--Gene
Caption: in escape. Using a subset of 213 genes with EscScore available in all tissues (**S2 Table**)  X-linked genes (N = 213) with EscScore available in all three studied tissues (LCLs, adipose, skin).The table lists the gene’s EscScore in each tissue, computed as the median EscScore across ≥3 samples.(TXT)  Click here for additional data file
Genes (195): PJA1, GPC4, RAP2C, ZMAT1, MPP1, RPL39, STAG2, NXT2, GRIPAP1, AKAP17A, IRAK1, RBBP7, ITM2A, PIGA, MORF4L2, MAGEH1, ARHGAP6, PHF8, EIF1AX, USP9X, DKC1, RRAGB, PLS3, PHF6, KANTR, C1GALT1C1, SEPTIN6, EIF2S3, PRKX, ATP7A, ABCD1, MAGED1, SLC25A14, TSR2, NSDHL, TSPYL2, PDK3, IDS, TXLNG, VMA21, CTPS2, MCTS1, HTATSF1, WDR44, KDM6A, SLC9A6, DYNLT3, MBTPS2, DMD, SSR4, RBM10, BEX4, MSL3, UBA1, LAMP2, FAM3A, VBP1, CXorf38, FHL1, ZDHHC9, OCRL, HCFC1, XIAP, CASK, GAB3, IDH3G, TBC1D25, CHM, SMC1A, CCDC22, UPF3B, APOO, ATG4A, WDR13, PLCXD1, NONO, SH3BGRL, USP11, ATP6AP1, PIR, GTPBP6, UBL4A, PNPLA4, MED12, HDAC8, SLC25A53, DDX3X, RPL10, INTS6L, SNX12, STS, MAP7D3, ARSD, DIAPH2, ZNF280C, ACOT9, RPL36A-HNRNPH2, RPS6KA3, STEEP1, TAB3, TFE3, ZNF41, ATRX, MBNL3, PGRMC1, KRABD4, LAGE3, MMGT1, ZNF81, NAA10, CLIC2, KDM5C, ZRSR2, RBMX, TBL1X, ELF4, GDI1, DNASE1L1, SLC25A6, ZNF75D, CD99L2, ZNF275, RLIM, HCCS, ARHGEF6, HAUS7, ZNF185, CETN2, SAT1, TCEAL4, ATP6AP2, SLC25A43, MTMR1, UBE2A, FLNA, TMEM187, CA5B, PIN4, PGK1, WDR45, MECP2, G6PD, APOOL, ARAF, TIMP1, FAM199X, FMR1, ARMCX3, YIPF6, RBM41, BCLAF3, MOSPD1, MAGED2, SPIN3, DHRSX, PDHA1, TRMT2B, SLC25A5, HUWE1, RPGR, ZFX, PLXNA3, TAF1, PHKA2, APEX2, TCEANC, TREX2, POLA1, TMSB4X, RBM3, GEMIN8, AIFM1, ASMTL, RPS4X, NBDY, SYN1, UTP14A, TMEM164, ZMYM3, DOCK11, IGBP1, ARMCX4, MED14, ZBTB33, HNRNPH2, BRWD3, MAP3K15, HDAC6, PUDP, WWC3, SYAP1, RENBP, ARHGAP4, BTK, SRPK3

Column: pgen.1010556.s007.txt--Gene
Caption: to a subset of 53 genes with EscScore data available in all cell types (**S6 Table**)  X-linked genes (N = 53) with EscScore available in all five studied immune cell types (Monocytes, B-cells, T-CD4+ cells, T-CD8+ cells, NK-cells).The table lists the genes’ EscScore in each immune cell type.(TXT)  Click here for additional data file
Genes (46): GPR174, HNRNPH2, ARSD, MED12, CXorf38, CHM, SH3KBP1, MED14, PUDP, KDM6A, TCEANC, CA5B, PHF6, DOCK11, UPF3B, TAB3, GRIPAP1, DIAPH2, TMSB4X, ZFX, XIAP, SLC25A5, ACOT9, SLC25A43, STAG2, GAB3, AP1S2, CASK, INTS6L, RPL39, OFD1, ARHGAP4, ARMCX4, MSN, DDX3X, HDAC6, AIFM1, DKC1, NXT2, PDK3, PJA1, SASH3, TBL1X, POLA1, USP9X, PRKX

Column: pgen.1010556.s004.txt--Gene
Caption: these, of which 2 non-coding RNAs and 22 protein-coding genes, are novel escape calls (**S3 Table**)  X-linked genes (N = 49) escaping XCI in only one of the three studied tissues (LCLs, adipose, skin).This is a subset of S1 Table.(TXT)  Click here for additional data file
Genes (45): USP11, NSDHL, ZMYM3, UBA1, UTP14A, TAF1, CD99L2, PDK3, APOO, TIMP1, RENBP, CXorf38, PGRMC1, ABCD1, POLA1, CETN2, ARHGAP6, C1GALT1C1, RAP2C, SPIN3, FAM3A, RPGR, SYN1, ATP6AP2, CASK, PLXNA3, INTS6L, HDAC8, PIR, WDR45, DOCK11, DNASE1L1, UBE2A, BCLAF3, GAB3, BTK, CCDC22, PDHA1, SAT1, SLC25A14, BRWD3, UBL4A, TBL1X, TRMT2B, ATG4A

Column: pgen.1010556.s008.xlsx-Monocytes-Gene
Caption: XCI events concerned distinct gene subsets in distinct immune cell types (Fig 3C and **S7 Table**)  Genes exhibiting discordant XCI status between the two MZ co-twins.Genes’ EscScore in monocytes, B-cells and T-CD8+ cells in each individual are reported.(XLSX)  Click here for additional data file
Genes (6): STS, UBA1, KANTR, AFF2, VSIG4, BCOR

Column: pgen.1010556.s008.xlsx-B_cells-Gene
Genes (10): MTCP1, MED14, ZNF81, CA5B, CLCN4, MCTS1, NKAP, PPP1R3F, HUWE1, ARSD

Column: pgen.1010556.s008.xlsx-T-CD8_cells-Gene
Genes (20): USP9X, NXT2, MAGT1, FMR1, SNX12, PHF6, MOSPD2, ZNF81, HDAC8, RPGR, SLC35A2, ATG4A, CA5B, SLC25A43, UBE2A, MSL3, FLNA, RAB9A, TCEANC, NHSL2
